Gene lists read by software from the paper's tables and supplementary files (Rummagene). Names were converted to human gene symbols, whatever the organism studied; row order is not kept.

Genes (11): ADNP, FKBP8, SLK, BAG1, HNRNPD, OGFR, GIGYF1, MARCKS, WAC, MGAT1, SLAIN2
Column: mmc2.xlsx-Sup_data_S3-Markers

Paper: PMC11725156
